Paper: PMC6854708 (part 9 of 17)
Source: Rummagene, which extracts columns of genes from supplementary tables. Genes are given as human symbols even where the study used another organism, and not in the table's order.

Column: 12920_2019_586_MOESM8_ESM.xlsx-gene_by_patient-Unnamed_612
Caption: different sizes of differentially expressed genes for different patients (Fig. 4a and Additional file **8**)  Additional file 8: Table S7. IDASeq analysis
Genes (9): TRIM6, CES2, NT5C3A, FAXC, CDC50B, NLRP3, KCNH8, AKR1C2, LIF

Column: 12920_2019_586_MOESM8_ESM.xlsx-gene_by_patient-Unnamed_613
Caption: different sizes of differentially expressed genes for different patients (Fig. 4a and Additional file **8**)  Additional file 8: Table S7. IDASeq analysis
Genes (9): SGSH, VMP1, CD4, HUNK, HLA-DPB1, NAV2, EXT1, RFPL4B, ZFPM2

Column: 12920_2019_586_MOESM8_ESM.xlsx-gene_by_patient-Unnamed_614
Caption: different sizes of differentially expressed genes for different patients (Fig. 4a and Additional file **8**)  Additional file 8: Table S7. IDASeq analysis
Genes (9): PBLD, PPL, CASR, LFNG, NLRC5, PRTFDC1, RELT, POR, SLC52A3

Column: 12920_2019_586_MOESM8_ESM.xlsx-gene_by_patient-Unnamed_615
Caption: different sizes of differentially expressed genes for different patients (Fig. 4a and Additional file **8**)  Additional file 8: Table S7. IDASeq analysis
Genes (9): PIK3IP1, CES1, SMTN, CDC16, KIRREL1, EMP3, ST14, SHOX2, CLINT1

Column: 12920_2019_586_MOESM8_ESM.xlsx-gene_by_patient-Unnamed_616
Caption: different sizes of differentially expressed genes for different patients (Fig. 4a and Additional file **8**)  Additional file 8: Table S7. IDASeq analysis
Genes (8): MRAS, HLA-DQB1, TMEM67, PIGG, SAMSN1, ADGRE5, IFNLR1, ASB9

Column: 12920_2019_586_MOESM8_ESM.xlsx-gene_by_patient-Unnamed_617
Caption: different sizes of differentially expressed genes for different patients (Fig. 4a and Additional file **8**)  Additional file 8: Table S7. IDASeq analysis
Genes (9): RB1, MDK, ZNF696, COL1A2, CEP162, PRUNE1, GATA2, SP140, KLF11

Column: 12920_2019_586_MOESM8_ESM.xlsx-gene_by_patient-Unnamed_618
Caption: different sizes of differentially expressed genes for different patients (Fig. 4a and Additional file **8**)  Additional file 8: Table S7. IDASeq analysis
Genes (9): GPR160, CLMN, CYP1B1, COX8C, PCOLCE, SMTN, GUK1, RPL28, ABCC9

Column: 12920_2019_586_MOESM8_ESM.xlsx-gene_by_patient-Unnamed_619
Caption: different sizes of differentially expressed genes for different patients (Fig. 4a and Additional file **8**)  Additional file 8: Table S7. IDASeq analysis
Genes (9): HSPB7, OLFM2, ERO1A, GFRA2, EPN2, FCGR2B, ZNF28, NAXD, MOB3A

Column: 12920_2019_586_MOESM8_ESM.xlsx-gene_by_patient-Unnamed_620
Caption: different sizes of differentially expressed genes for different patients (Fig. 4a and Additional file **8**)  Additional file 8: Table S7. IDASeq analysis
Genes (8): MAP1A, KIAA0040, PYROXD1, GOLGA7B, OSBPL3, ASS1, TP53I11, MCM2

Column: 12920_2019_586_MOESM8_ESM.xlsx-gene_by_patient-Unnamed_621
Caption: different sizes of differentially expressed genes for different patients (Fig. 4a and Additional file **8**)  Additional file 8: Table S7. IDASeq analysis
Genes (9): DEFB1, EVC, TGFBR3, BMERB1, SANBR, SSPN, GMDS, SPOCK1, PAM

Column: 12920_2019_586_MOESM8_ESM.xlsx-gene_by_patient-Unnamed_622
Caption: different sizes of differentially expressed genes for different patients (Fig. 4a and Additional file **8**)  Additional file 8: Table S7. IDASeq analysis
Genes (8): CCBE1, HS3ST3B1, S100A10, EPPIN, S100P, B4GALNT1, ZCCHC10, TGFB3

Column: 12920_2019_586_MOESM8_ESM.xlsx-gene_by_patient-Unnamed_623
Caption: different sizes of differentially expressed genes for different patients (Fig. 4a and Additional file **8**)  Additional file 8: Table S7. IDASeq analysis
Genes (8): ST3GAL6, MTCL1, ALOX5, LMBRD2, KLF2, COMMD6, CRTAP, DHCR7

Column: 12920_2019_586_MOESM8_ESM.xlsx-gene_by_patient-Unnamed_624
Caption: different sizes of differentially expressed genes for different patients (Fig. 4a and Additional file **8**)  Additional file 8: Table S7. IDASeq analysis
Genes (9): ID4, CNTN1, SYTL5, CHST4, HSPA1B, MDFIC, GABRB3, C19orf12, ACSM5

Column: 12920_2019_586_MOESM8_ESM.xlsx-gene_by_patient-Unnamed_625
Caption: different sizes of differentially expressed genes for different patients (Fig. 4a and Additional file **8**)  Additional file 8: Table S7. IDASeq analysis
Genes (9): C17orf67, MCHR1, TXNRD3, NXPE3, MMP1, PRND, CD302, NPAS2, TACSTD2

Column: 12920_2019_586_MOESM8_ESM.xlsx-gene_by_patient-Unnamed_626
Caption: different sizes of differentially expressed genes for different patients (Fig. 4a and Additional file **8**)  Additional file 8: Table S7. IDASeq analysis
Genes (9): CFHR3, CERCAM, SLC26A3, SPIRE1, CNOT10, SHROOM2, MBTD1, TSEN15, COPZ2

Column: 12920_2019_586_MOESM8_ESM.xlsx-gene_by_patient-Unnamed_627
Caption: different sizes of differentially expressed genes for different patients (Fig. 4a and Additional file **8**)  Additional file 8: Table S7. IDASeq analysis
Genes (9): OLFM3, NENF, MCUB, VASP, ZNF845, SPOCK2, SLC9A1, NAP1L2, SAR1B

Column: 12920_2019_586_MOESM8_ESM.xlsx-gene_by_patient-Unnamed_628
Caption: different sizes of differentially expressed genes for different patients (Fig. 4a and Additional file **8**)  Additional file 8: Table S7. IDASeq analysis
Genes (9): SERPINE1, HEXIM1, KCNV1, RORA, RGS16, ZNF26, LAMA2, DRAM1, MAP9

Column: 12920_2019_586_MOESM8_ESM.xlsx-gene_by_patient-Unnamed_629
Caption: different sizes of differentially expressed genes for different patients (Fig. 4a and Additional file **8**)  Additional file 8: Table S7. IDASeq analysis
Genes (8): SERPINA6, ONECUT3, ARMCX6, LOC124900286, RTN1, INTS6, AKNA, MAFB

Column: 12920_2019_586_MOESM8_ESM.xlsx-gene_by_patient-Unnamed_630
Caption: different sizes of differentially expressed genes for different patients (Fig. 4a and Additional file **8**)  Additional file 8: Table S7. IDASeq analysis
Genes (9): KCNJ8, ERG, SRC, ANKEF1, TUBB6, TMEM129, TRIM24, XYLT1, KIAA1217

Column: 12920_2019_586_MOESM8_ESM.xlsx-gene_by_patient-Unnamed_631
Caption: different sizes of differentially expressed genes for different patients (Fig. 4a and Additional file **8**)  Additional file 8: Table S7. IDASeq analysis
Genes (9): TES, FCN1, VAX1, SLC25A42, STMN3, ZNF684, IL33, SLC17A5, ATP6V1F

Column: 12920_2019_586_MOESM8_ESM.xlsx-gene_by_patient-Unnamed_632
Caption: different sizes of differentially expressed genes for different patients (Fig. 4a and Additional file **8**)  Additional file 8: Table S7. IDASeq analysis
Genes (8): TEKT4, GLI2, GREB1, TLE1, KCTD15, APOA5, GUCY1B1, ZFP36L2

Column: 12920_2019_586_MOESM8_ESM.xlsx-gene_by_patient-Unnamed_633
Caption: different sizes of differentially expressed genes for different patients (Fig. 4a and Additional file **8**)  Additional file 8: Table S7. IDASeq analysis
Genes (9): COBL, DCLK1, LRRC14, BLVRB, SPAG4, KCNS3, CLTA, PTK6, GMFG

Column: 12920_2019_586_MOESM8_ESM.xlsx-gene_by_patient-Unnamed_634
Caption: different sizes of differentially expressed genes for different patients (Fig. 4a and Additional file **8**)  Additional file 8: Table S7. IDASeq analysis
Genes (9): CELSR1, LDLR, ZDHHC11, ATOH8, MT1F, ALDOA, GLCCI1, GALNT12, NFAM1

Column: 12920_2019_586_MOESM8_ESM.xlsx-gene_by_patient-Unnamed_635
Caption: different sizes of differentially expressed genes for different patients (Fig. 4a and Additional file **8**)  Additional file 8: Table S7. IDASeq analysis
Genes (9): CRLS1, C1QTNF12, AVIL, PARVA, ZNF215, ZNF208, DGCR6L, MCTP2, IL20RA

Column: 12920_2019_586_MOESM8_ESM.xlsx-gene_by_patient-Unnamed_636
Caption: different sizes of differentially expressed genes for different patients (Fig. 4a and Additional file **8**)  Additional file 8: Table S7. IDASeq analysis
Genes (8): TPRN, ZNF724, GBP4, ZBP1, DPP7, ATG4A, FGD6, TRIM9

Column: 12920_2019_586_MOESM8_ESM.xlsx-gene_by_patient-Unnamed_637
Caption: different sizes of differentially expressed genes for different patients (Fig. 4a and Additional file **8**)  Additional file 8: Table S7. IDASeq analysis
Genes (9): WNK4, C4B, PLXDC1, ZNF385A, FUCA1, MNX1, CD8A, FOXQ1, RBBP9

Column: 12920_2019_586_MOESM8_ESM.xlsx-gene_by_patient-Unnamed_638
Caption: different sizes of differentially expressed genes for different patients (Fig. 4a and Additional file **8**)  Additional file 8: Table S7. IDASeq analysis
Genes (7): EGFR, NR4A3, CHD3, SI, ZNF518B, MCF2L, ALDH4A1

Column: 12920_2019_586_MOESM8_ESM.xlsx-gene_by_patient-Unnamed_639
Caption: different sizes of differentially expressed genes for different patients (Fig. 4a and Additional file **8**)  Additional file 8: Table S7. IDASeq analysis
Genes (9): PMVK, TRIM23, RCAN2, SAMSN1, CLIC6, ARAP2, AK7, NKD1, FAR1

Column: 12920_2019_586_MOESM8_ESM.xlsx-gene_by_patient-Unnamed_640
Caption: different sizes of differentially expressed genes for different patients (Fig. 4a and Additional file **8**)  Additional file 8: Table S7. IDASeq analysis
Genes (9): HLA-DRB5, TNPO2, HBA2, CSRNP3, PGAP3, DNAAF2, PHEX, XPNPEP2, BST1

Column: 12920_2019_586_MOESM8_ESM.xlsx-gene_by_patient-Unnamed_641
Caption: different sizes of differentially expressed genes for different patients (Fig. 4a and Additional file **8**)  Additional file 8: Table S7. IDASeq analysis
Genes (9): TBX15, MFSD6, DDAH1, CD6, CDCA3, LILRB4, BAIAP2, CDH15, TM4SF5

Column: 12920_2019_586_MOESM8_ESM.xlsx-gene_by_patient-Unnamed_642
Caption: different sizes of differentially expressed genes for different patients (Fig. 4a and Additional file **8**)  Additional file 8: Table S7. IDASeq analysis
Genes (9): VAV1, ZNF682, SLC46A3, TMEM179, TRPV6, ANKMY1, PDLIM1, RPL7A, NXPE3

Column: 12920_2019_586_MOESM8_ESM.xlsx-gene_by_patient-Unnamed_643
Caption: different sizes of differentially expressed genes for different patients (Fig. 4a and Additional file **8**)  Additional file 8: Table S7. IDASeq analysis
Genes (9): GIPR, PRRX1, CTIF, SLCO2A1, CD34, PIK3R5, CWC27, BRIP1, CCL25

Column: 12920_2019_586_MOESM8_ESM.xlsx-gene_by_patient-Unnamed_644
Caption: different sizes of differentially expressed genes for different patients (Fig. 4a and Additional file **8**)  Additional file 8: Table S7. IDASeq analysis
Genes (9): GRB10, ZNF831, CXCL3, HLA-DPA1, EPB41L3, MMAA, MMP7, SLC38A11, TRIM50

Column: 12920_2019_586_MOESM8_ESM.xlsx-gene_by_patient-Unnamed_645
Caption: different sizes of differentially expressed genes for different patients (Fig. 4a and Additional file **8**)  Additional file 8: Table S7. IDASeq analysis
Genes (9): DCN, SHANK2, CACNA1D, PLXNA3, LRRC31, SH3GL1, PLA2R1, CCDC3, BTLA

Column: 12920_2019_586_MOESM8_ESM.xlsx-gene_by_patient-Unnamed_646
Caption: different sizes of differentially expressed genes for different patients (Fig. 4a and Additional file **8**)  Additional file 8: Table S7. IDASeq analysis
Genes (8): MLF1, RIMKLB, TRIM35, RNF38, CCDC57, GGT1, NRBP2, CAMK4

Column: 12920_2019_586_MOESM8_ESM.xlsx-gene_by_patient-Unnamed_647
Caption: different sizes of differentially expressed genes for different patients (Fig. 4a and Additional file **8**)  Additional file 8: Table S7. IDASeq analysis
Genes (9): MAP1B, EDNRA, CARD10, CYP3A4, NEXMIF, GDF7, ZNF430, ADAMTSL1, MATCAP2

Column: 12920_2019_586_MOESM8_ESM.xlsx-gene_by_patient-Unnamed_648
Caption: different sizes of differentially expressed genes for different patients (Fig. 4a and Additional file **8**)  Additional file 8: Table S7. IDASeq analysis
Genes (9): PNMA2, SCRN1, BRIP1, PPCS, CMBL, ADGRE5, CPNE3, CADPS2, NRK

Column: 12920_2019_586_MOESM8_ESM.xlsx-gene_by_patient-Unnamed_649
Caption: different sizes of differentially expressed genes for different patients (Fig. 4a and Additional file **8**)  Additional file 8: Table S7. IDASeq analysis
Genes (9): LMNTD2, MMP9, PGM2L1, LARGE2, SNX20, SLC51A, SLC22A25, CYTH4, FA2H

Column: 12920_2019_586_MOESM8_ESM.xlsx-gene_by_patient-Unnamed_650
Caption: different sizes of differentially expressed genes for different patients (Fig. 4a and Additional file **8**)  Additional file 8: Table S7. IDASeq analysis
Genes (9): FBXO6, WNT11, CLEC1B, FRMD6, UNC79, PTGES2, SACK1H, CYP2C8, ARK2C

Column: 12920_2019_586_MOESM8_ESM.xlsx-gene_by_patient-Unnamed_651
Caption: different sizes of differentially expressed genes for different patients (Fig. 4a and Additional file **8**)  Additional file 8: Table S7. IDASeq analysis
Genes (9): TRRAP, CD248, CD5L, NLRP3, KRT80, PBOV1, NECAB2, PCSK5, CHRDL1

Column: 12920_2019_586_MOESM8_ESM.xlsx-gene_by_patient-Unnamed_652
Caption: different sizes of differentially expressed genes for different patients (Fig. 4a and Additional file **8**)  Additional file 8: Table S7. IDASeq analysis
Genes (9): LRRC25, PCOLCE2, F13A1, MAP3K13, ZNF84, F7, PLTP, DMKN, SBK1

Column: 12920_2019_586_MOESM8_ESM.xlsx-gene_by_patient-Unnamed_653
Caption: different sizes of differentially expressed genes for different patients (Fig. 4a and Additional file **8**)  Additional file 8: Table S7. IDASeq analysis
Genes (9): CCDC171, BMF, STMN3, ABCA9, PITPNM1, ELAPOR2, IDUA, KLF2, ZFP36L2

Column: 12920_2019_586_MOESM8_ESM.xlsx-gene_by_patient-Unnamed_654
Caption: different sizes of differentially expressed genes for different patients (Fig. 4a and Additional file **8**)  Additional file 8: Table S7. IDASeq analysis
Genes (8): MICALL2, NIT2, DAB1, PDGFC, DENND1B, ANXA4, IFI6, TIMP3

Column: 12920_2019_586_MOESM8_ESM.xlsx-gene_by_patient-Unnamed_655
Caption: different sizes of differentially expressed genes for different patients (Fig. 4a and Additional file **8**)  Additional file 8: Table S7. IDASeq analysis
Genes (9): HPCAL4, GGT1, HIGD1A, CALHM5, DAPK1, CFAP161, PPP1R16B, OSMR, ACSL4

Column: 12920_2019_586_MOESM8_ESM.xlsx-gene_by_patient-Unnamed_656
Caption: different sizes of differentially expressed genes for different patients (Fig. 4a and Additional file **8**)  Additional file 8: Table S7. IDASeq analysis
Genes (9): CENPM, NCSTN, ISM1, THEMIS, RDX, MIPOL1, GPSM1, CARNS1, ADGRL3

Column: 12920_2019_586_MOESM8_ESM.xlsx-gene_by_patient-Unnamed_657
Caption: different sizes of differentially expressed genes for different patients (Fig. 4a and Additional file **8**)  Additional file 8: Table S7. IDASeq analysis
Genes (8): DEPDC7, QTGAL, PCSK6, CALB1, CCNK, ROS1, ITGAL, GAB3

Column: 12920_2019_586_MOESM8_ESM.xlsx-gene_by_patient-Unnamed_658
Caption: different sizes of differentially expressed genes for different patients (Fig. 4a and Additional file **8**)  Additional file 8: Table S7. IDASeq analysis
Genes (8): SCN1A, PKP2, OGG1, ADM, GALNT3, KCNK1, ABRACL, DBNDD1

Column: 12920_2019_586_MOESM8_ESM.xlsx-gene_by_patient-Unnamed_659
Caption: different sizes of differentially expressed genes for different patients (Fig. 4a and Additional file **8**)  Additional file 8: Table S7. IDASeq analysis
Genes (8): PTEN, HPCAL1, GNAO1, PCDHGA12, TJP2, SGK1, DCLK1, LAMTOR2

Column: 12920_2019_586_MOESM8_ESM.xlsx-gene_by_patient-Unnamed_660
Caption: different sizes of differentially expressed genes for different patients (Fig. 4a and Additional file **8**)  Additional file 8: Table S7. IDASeq analysis
Genes (8): FARP1, ACAN, HTRA3, BCL6, SH3D19, HMOX1, PAPPA2, SPAG5

Column: 12920_2019_586_MOESM8_ESM.xlsx-gene_by_patient-Unnamed_661
Caption: different sizes of differentially expressed genes for different patients (Fig. 4a and Additional file **8**)  Additional file 8: Table S7. IDASeq analysis
Genes (8): MMP11, PRKAR1B, FSD1L, MISP, AFP, CRYZ, PREX1, EFHD1

Column: 12920_2019_586_MOESM8_ESM.xlsx-gene_by_patient-Unnamed_662
Caption: different sizes of differentially expressed genes for different patients (Fig. 4a and Additional file **8**)  Additional file 8: Table S7. IDASeq analysis
Genes (7): FBLIM1, RRAS2, NHERF2, CD84, ZCCHC2, TSEN54, ERO1A

Column: 12920_2019_586_MOESM8_ESM.xlsx-gene_by_patient-Unnamed_663
Caption: different sizes of differentially expressed genes for different patients (Fig. 4a and Additional file **8**)  Additional file 8: Table S7. IDASeq analysis
Genes (8): P2RY1, DLG3, APMAP, CDC6, RRAD, NAALADL2, TLR5, RHOBTB1

Column: 12920_2019_586_MOESM8_ESM.xlsx-gene_by_patient-Unnamed_664
Caption: different sizes of differentially expressed genes for different patients (Fig. 4a and Additional file **8**)  Additional file 8: Table S7. IDASeq analysis
Genes (8): PPM1L, RB1CC1, MPI, FGD2, KCNH3, PAK3, TCIM, AOC1

Column: 12920_2019_586_MOESM8_ESM.xlsx-gene_by_patient-Unnamed_665
Caption: different sizes of differentially expressed genes for different patients (Fig. 4a and Additional file **8**)  Additional file 8: Table S7. IDASeq analysis
Genes (8): ACOT2, CLEC10A, CPB2, FHL2, MYEOV, GALNS, ENHO, COIL

Column: 12920_2019_586_MOESM8_ESM.xlsx-gene_by_patient-Unnamed_666
Caption: different sizes of differentially expressed genes for different patients (Fig. 4a and Additional file **8**)  Additional file 8: Table S7. IDASeq analysis
Genes (8): GABRA3, ECI2, RBBP8, HOXD10, RIT1, ZNF717, KIF18B, TENM1

Column: 12920_2019_586_MOESM8_ESM.xlsx-gene_by_patient-Unnamed_667
Caption: different sizes of differentially expressed genes for different patients (Fig. 4a and Additional file **8**)  Additional file 8: Table S7. IDASeq analysis
Genes (8): SFRP5, P4HA2, CFP, NLRC5, ACCS, PTK7, MTRR, ZNF75A

Column: 12920_2019_586_MOESM8_ESM.xlsx-gene_by_patient-Unnamed_668
Caption: different sizes of differentially expressed genes for different patients (Fig. 4a and Additional file **8**)  Additional file 8: Table S7. IDASeq analysis
Genes (8): SLC7A7, SNX10, BNC2, ZNF415, VPS35L, MYO15B, DPM3, ELN

Column: 12920_2019_586_MOESM8_ESM.xlsx-gene_by_patient-Unnamed_669
Caption: different sizes of differentially expressed genes for different patients (Fig. 4a and Additional file **8**)  Additional file 8: Table S7. IDASeq analysis
Genes (8): RHOBTB1, MYBL2, LRCH1, CLDN14, TLR4, PIM3, SKIC3, CCN1

Column: 12920_2019_586_MOESM8_ESM.xlsx-gene_by_patient-Unnamed_670
Caption: different sizes of differentially expressed genes for different patients (Fig. 4a and Additional file **8**)  Additional file 8: Table S7. IDASeq analysis
Genes (8): ZC3HAV1L, PITX2, PDP1, HTR2C, SPP1, FASN, SMAGP, PLXNA4

Column: 12920_2019_586_MOESM8_ESM.xlsx-gene_by_patient-Unnamed_671
Caption: different sizes of differentially expressed genes for different patients (Fig. 4a and Additional file **8**)  Additional file 8: Table S7. IDASeq analysis
Genes (8): HFE, RENBP, C14orf132, SHARPIN, MCEMP1, CACNA2D1, SUCLG1, ANK3

Column: 12920_2019_586_MOESM8_ESM.xlsx-gene_by_patient-Unnamed_672
Caption: different sizes of differentially expressed genes for different patients (Fig. 4a and Additional file **8**)  Additional file 8: Table S7. IDASeq analysis
Genes (7): SH3RF1, CPE, ADAM12, DAP3, TESC, ZNF608, MDH1

Column: 12920_2019_586_MOESM8_ESM.xlsx-gene_by_patient-Unnamed_673
Caption: different sizes of differentially expressed genes for different patients (Fig. 4a and Additional file **8**)  Additional file 8: Table S7. IDASeq analysis
Genes (8): KIF26B, MFAP1, GTF2H2C, BUB1, PTRH2, ST6GALNAC5, UTS2R, PI4K2B

Column: 12920_2019_586_MOESM8_ESM.xlsx-gene_by_patient-Unnamed_674
Caption: different sizes of differentially expressed genes for different patients (Fig. 4a and Additional file **8**)  Additional file 8: Table S7. IDASeq analysis
Genes (8): ACADM, TENM4, FAM114A1, NOX1, PXK, OSMR, LYPD3, LRIG3

Column: 12920_2019_586_MOESM8_ESM.xlsx-gene_by_patient-Unnamed_675
Caption: different sizes of differentially expressed genes for different patients (Fig. 4a and Additional file **8**)  Additional file 8: Table S7. IDASeq analysis
Genes (8): MSANTD4, PPP1R1A, UGGT2, BCHE, COL6A3, PPL, HSD3B7, FOSL1

Column: 12920_2019_586_MOESM8_ESM.xlsx-gene_by_patient-Unnamed_676
Caption: different sizes of differentially expressed genes for different patients (Fig. 4a and Additional file **8**)  Additional file 8: Table S7. IDASeq analysis
Genes (8): MACROD2, SELPLG, SHC4, INTS6, CDIP1, EMC2, FSIP1, GPD2

Column: 12920_2019_586_MOESM8_ESM.xlsx-gene_by_patient-Unnamed_677
Caption: different sizes of differentially expressed genes for different patients (Fig. 4a and Additional file **8**)  Additional file 8: Table S7. IDASeq analysis
Genes (8): JUP, CCND1, ZNF85, SPATA13, DDX11, CCDC91, SUSD4, FSTL4

Column: 12920_2019_586_MOESM8_ESM.xlsx-gene_by_patient-Unnamed_678
Caption: different sizes of differentially expressed genes for different patients (Fig. 4a and Additional file **8**)  Additional file 8: Table S7. IDASeq analysis
Genes (8): NUP62CL, TBX15, FUS, SYNE1, COL12A1, HSD17B2, ACVR1C, SPINK1

Column: 12920_2019_586_MOESM8_ESM.xlsx-gene_by_patient-Unnamed_679
Caption: different sizes of differentially expressed genes for different patients (Fig. 4a and Additional file **8**)  Additional file 8: Table S7. IDASeq analysis
Genes (8): NELFB, HID1, LGALS9, RIPPLY2, SMLR1, CFB, CASR, SLPI

Column: 12920_2019_586_MOESM8_ESM.xlsx-gene_by_patient-Unnamed_680
Caption: different sizes of differentially expressed genes for different patients (Fig. 4a and Additional file **8**)  Additional file 8: Table S7. IDASeq analysis
Genes (8): DDX60, TSLP, RB1, CNN2, CCSER1, HBB, SEPSECS, GFPT2

Column: 12920_2019_586_MOESM8_ESM.xlsx-gene_by_patient-Unnamed_681
Caption: different sizes of differentially expressed genes for different patients (Fig. 4a and Additional file **8**)  Additional file 8: Table S7. IDASeq analysis
Genes (8): SLC51A, FOXN4, JAK3, TAGLN2, HEPH, PRICKLE2, TUBB6, BAMBI

Column: 12920_2019_586_MOESM8_ESM.xlsx-gene_by_patient-Unnamed_682
Caption: different sizes of differentially expressed genes for different patients (Fig. 4a and Additional file **8**)  Additional file 8: Table S7. IDASeq analysis
Genes (8): CGAS, ANKRD10, LIMA1, GZMA, DECR1, GORAB, ASL, CSMD1

Column: 12920_2019_586_MOESM8_ESM.xlsx-gene_by_patient-Unnamed_683
Caption: different sizes of differentially expressed genes for different patients (Fig. 4a and Additional file **8**)  Additional file 8: Table S7. IDASeq analysis
Genes (7): CENPE, BCL11B, FOLR2, UGT8, RNF125, FCMR, NAXE

Column: 12920_2019_586_MOESM8_ESM.xlsx-gene_by_patient-Unnamed_684
Caption: different sizes of differentially expressed genes for different patients (Fig. 4a and Additional file **8**)  Additional file 8: Table S7. IDASeq analysis
Genes (7): SEL1L3, EPS15L1, KLHL33, ZBTB42, SCAND3, WDR7, PEA15

Column: 12920_2019_586_MOESM8_ESM.xlsx-gene_by_patient-Unnamed_685
Caption: different sizes of differentially expressed genes for different patients (Fig. 4a and Additional file **8**)  Additional file 8: Table S7. IDASeq analysis
Genes (7): RGS4, ADCYAP1R1, TYMP, SLC10A5, CCN2, PCLO, GPD1

Column: 12920_2019_586_MOESM8_ESM.xlsx-gene_by_patient-Unnamed_686
Caption: different sizes of differentially expressed genes for different patients (Fig. 4a and Additional file **8**)  Additional file 8: Table S7. IDASeq analysis
Genes (6): TTC39C, ALDH6A1, SUCLA2, TBXAS1, P2RY13, C1QL1

Column: 12920_2019_586_MOESM8_ESM.xlsx-gene_by_patient-Unnamed_687
Caption: different sizes of differentially expressed genes for different patients (Fig. 4a and Additional file **8**)  Additional file 8: Table S7. IDASeq analysis
Genes (7): VEZF1, COXFA4L3, PTGFR, AGTR1, KCNA3, HSPB8, SLC2A12

Column: 12920_2019_586_MOESM8_ESM.xlsx-gene_by_patient-Unnamed_688
Caption: different sizes of differentially expressed genes for different patients (Fig. 4a and Additional file **8**)  Additional file 8: Table S7. IDASeq analysis
Genes (7): DYNC2I2, UGT2B15, LOXL1, PCDHB2, ALG2, FMO4, PNPLA4

Column: 12920_2019_586_MOESM8_ESM.xlsx-gene_by_patient-Unnamed_689
Caption: different sizes of differentially expressed genes for different patients (Fig. 4a and Additional file **8**)  Additional file 8: Table S7. IDASeq analysis
Genes (7): CPB1, SMAD7, MAN1A1, KLHL13, PODXL, MRPS27, FANCA

Column: 12920_2019_586_MOESM8_ESM.xlsx-gene_by_patient-Unnamed_690
Caption: different sizes of differentially expressed genes for different patients (Fig. 4a and Additional file **8**)  Additional file 8: Table S7. IDASeq analysis
Genes (7): P2RX6, MCCC2, PNCK, SH3GLB2, PLA1A, GOLGA8M, TMEM131L

Column: 12920_2019_586_MOESM8_ESM.xlsx-gene_by_patient-Unnamed_691
Caption: different sizes of differentially expressed genes for different patients (Fig. 4a and Additional file **8**)  Additional file 8: Table S7. IDASeq analysis
Genes (6): LEPR, C3orf18, INPP4B, WDR45B, SEC63, NLRC4

Column: 12920_2019_586_MOESM8_ESM.xlsx-gene_by_patient-Unnamed_692
Caption: different sizes of differentially expressed genes for different patients (Fig. 4a and Additional file **8**)  Additional file 8: Table S7. IDASeq analysis
Genes (7): PHF19, SLC7A9, JDP2, CACHD1, LAMA3, TPPP3, SLC12A2

Column: 12920_2019_586_MOESM8_ESM.xlsx-gene_by_patient-Unnamed_693
Caption: different sizes of differentially expressed genes for different patients (Fig. 4a and Additional file **8**)  Additional file 8: Table S7. IDASeq analysis
Genes (7): SPRYD4, PITPNM3, FARP1, RBM20, APOBEC3G, STRIP2, EVC2

Column: 12920_2019_586_MOESM8_ESM.xlsx-gene_by_patient-Unnamed_694
Caption: different sizes of differentially expressed genes for different patients (Fig. 4a and Additional file **8**)  Additional file 8: Table S7. IDASeq analysis
Genes (7): DECR1, SOAT1, KCNMA1, LRIG3, WDR41, GJA3, C3AR1

Column: 12920_2019_586_MOESM8_ESM.xlsx-gene_by_patient-Unnamed_695
Caption: different sizes of differentially expressed genes for different patients (Fig. 4a and Additional file **8**)  Additional file 8: Table S7. IDASeq analysis
Genes (6): PPP2R5A, KBTBD6, RGS1, TMED3, TBX3, DPY19L4

Column: 12920_2019_586_MOESM8_ESM.xlsx-gene_by_patient-Unnamed_696
Caption: different sizes of differentially expressed genes for different patients (Fig. 4a and Additional file **8**)  Additional file 8: Table S7. IDASeq analysis
Genes (5): SRGAP1, APOBEC3C, AMT, ODF2, F11R

Column: 12920_2019_586_MOESM8_ESM.xlsx-gene_by_patient-Unnamed_697
Caption: different sizes of differentially expressed genes for different patients (Fig. 4a and Additional file **8**)  Additional file 8: Table S7. IDASeq analysis
Genes (7): CEP170B, RAB4A, ZBTB7A, PIK3IP1, TMEM106A, PRICKLE2, CDK6

Column: 12920_2019_586_MOESM8_ESM.xlsx-gene_by_patient-Unnamed_698
Caption: different sizes of differentially expressed genes for different patients (Fig. 4a and Additional file **8**)  Additional file 8: Table S7. IDASeq analysis
Genes (7): CCL7, ZNF627, LIPH, ZNF829, TENT5A, AFF3, ACAP1

Column: 12920_2019_586_MOESM8_ESM.xlsx-gene_by_patient-Unnamed_699
Caption: different sizes of differentially expressed genes for different patients (Fig. 4a and Additional file **8**)  Additional file 8: Table S7. IDASeq analysis
Genes (7): FDX1, FCGR3A, TNK2, F2RL2, FA2H, MATN3, CYP4A22

Column: 12920_2019_586_MOESM8_ESM.xlsx-gene_by_patient-Unnamed_700
Caption: different sizes of differentially expressed genes for different patients (Fig. 4a and Additional file **8**)  Additional file 8: Table S7. IDASeq analysis
Genes (6): NDUFS4, GSTA2, SEMA6D, LPXN, BDH1, ARMCX6

Column: 12920_2019_586_MOESM8_ESM.xlsx-gene_by_patient-Unnamed_701
Caption: different sizes of differentially expressed genes for different patients (Fig. 4a and Additional file **8**)  Additional file 8: Table S7. IDASeq analysis
Genes (7): NET1, INO80C, PDE4DIP, ARHGEF3, FMO4, POLR2L, SEC61B

Column: 12920_2019_586_MOESM8_ESM.xlsx-gene_by_patient-Unnamed_702
Caption: different sizes of differentially expressed genes for different patients (Fig. 4a and Additional file **8**)  Additional file 8: Table S7. IDASeq analysis
Genes (7): ZNF235, IRF8, RNASEL, CYP4A11, MTARC2, C5orf24, MAMLD1
